Source: Rummagene, which extracts columns of genes from supplementary tables. Genes are given as human symbols even where the study used another organism, and not in the table's order.

Genes (20): ACADVL ATP13A2 ATP2A2 BRI3 DMPK IFI44L LAMTOR1 PCGF1 PGLYRP2 PSMC5 RAP2C REXO4 RHOBTB1 SGK2 SIRT4 SLK SRPK2 UBA1 ZBTB7B ZHX3
Column: 12864_2024_10508_MOESM4_ESM.xlsx-Sheet1-Unnamed_1153

Genes (20): ACOT12 ATP1A3 ATP6AP1 BRK1 DNAH1 IFIH1 LAMTOR2 PCGF2 PGM2 PSTPIP2 RAPGEF4 RFC1 RHOBTB3 SGMS1 SIRT5 SMARCA1 STEAP4 UBA2 ZFP90 ZIC2
Column: 12864_2024_10508_MOESM4_ESM.xlsx-Sheet1-Unnamed_1154

Genes (20): ACVR1B ATP2A2 BAG1 BTBD1 DNAJA4 IFT27 LCK PCGF3 PGM2L1 PTK2B RARA RFC2 RHOD SGMS2 SIRT7 SMARCA4 STK10 UBA6 ZGPAT ZIC3
Column: 12864_2024_10508_MOESM4_ESM.xlsx-Sheet1-Unnamed_1155

Genes (20): ADCY6 BCL10 BCS1L C1QL4 DNM2 IGF1R LIF PCGF5 PGM5 PXK RARS2 RFC4 RHOG SH3KBP1 SLK SMARCA5 STK11 UBE2A ZIC1 ZIC5
Column: 12864_2024_10508_MOESM4_ESM.xlsx-Sheet1-Unnamed_1156

Genes (20): AGAP2 BCL2L1 BMS1 C1S DRG1 IGHMBP2 LLGL1 PCGF6 PGR RAD51C RASEF RFC5 RHOH SH3RF1 SMARCAD1 SMG1 STK17A UBE2B ZKSCAN5 ZNF10
Column: 12864_2024_10508_MOESM4_ESM.xlsx-Sheet1-Unnamed_1157

Genes (19): AKT2 BID BRSK1 CANT1 EARS2 IHH PCIF1 PHC2 RAD54L2 RASL10A RGN RHOJ SH3RF2 SMARCAL1 SMURF1 STK17B UBE2C ZKSCAN7 ZNF133
Column: 12864_2024_10508_MOESM4_ESM.xlsx-Sheet1-Unnamed_1158

Genes (19): ARF1 BOK CAMK1 CBLL1 EEF1A1 IKBKB PCK1 PHC3 RAF1 RASL10B RHBDD1 RHOQ SH3RF3 SMC1A SMYD1 STK24 UBE2D2 ZMYND11 ZNF134
Column: 12864_2024_10508_MOESM4_ESM.xlsx-Sheet1-Unnamed_1159

Genes (18): ARF4 BRK1 CARNS1 ENTPD4 IKBKE PCK2 PHEX RASL11A RECQL RHBDD2 RHOT1 SHH SMC1B SMYD2 STK26 UBE2D4 ZNF112 ZNF143
Column: 12864_2024_10508_MOESM4_ESM.xlsx-Sheet1-Unnamed_1160

Genes (19): ARHGAP35 BRSK1 CCDC6 CCT3 ENTPD5 IKZF4 PCP4 PHF11 RASL11B RET RHBDD3 RHOU SHMT1 SMC2 SMYD3 STK3 UBE2E2 ZNF12 ZNF165
Column: 12864_2024_10508_MOESM4_ESM.xlsx-Sheet1-Unnamed_1161

Genes (19): ARL10 CADM4 CCDC61 CCT4 EPHA8 IKZF5 PCYT1B PHF13 RASL12 RHBDF2 RHOV RIMKLB SHPRH SMC3 SNAP47 STK31 UBE2E3 ZNF140 ZNF175
Column: 12864_2024_10508_MOESM4_ESM.xlsx-Sheet1-Unnamed_1162

Genes (19): ATAD1 CALR CCDC88A CCT5 ERCC2 IL1A PDCD6 PHF14 RBKS RHBDL1 RIMKLA RIPK3 SIAH1 SMC5 SNRK STK32A UBE2F ZNF146 ZNF18
Column: 12864_2024_10508_MOESM4_ESM.xlsx-Sheet1-Unnamed_1163

Genes (19): ATP13A2 CASP9 CCNB1IP1 CCT7 ERN2 ILKAP PDE10A PHF19 RBP1 RHBDL2 RIOK1 RNASEL SIAH2 SMCHD1 SPAST STK32B UBE2G2 ZNF148 ZNF180
Column: 12864_2024_10508_MOESM4_ESM.xlsx-Sheet1-Unnamed_1164

Genes (19): ATP1A3 CBX4 CDH1 CDK11B FARSA HACL2 PDE11A PHF2 RBP4 RHBDL3 RIOK2 RNGTT SIK1 SMG1 SPEG STK32C UBE2H ZNF174 ZNF197
Column: 12864_2024_10508_MOESM4_ESM.xlsx-Sheet1-Unnamed_1165

Genes (19): ATP2A2 CCAR2 CDK17 CEP131 FGR IMPA1 PDE1A PHF20L1 RECQL5 RHEB RIOK3 RUVBL2 SIK3 SMOC1 SPG7 STK33 UBE2I ZNF182 ZNF213
Column: 12864_2024_10508_MOESM4_ESM.xlsx-Sheet1-Unnamed_1166

Genes (19): BCS1L CCDC88A CEP57 CHD4 GATC IMPDH1 PDE1C PHF21A REM1 RHEBL1 RIPK1 SCYL1 SIRT1 SNRK SPPL2A STK35 UBE2K ZNF189 ZNF219
Column: 12864_2024_10508_MOESM4_ESM.xlsx-Sheet1-Unnamed_1167

Genes (20): BMS1 CCNA2 CEP57L1 CHD8 GCLC ING1 LRRC43 PDE2A PHF21B RERG RHOA RIPK2 SELENOO SIRT2 SNRNP200 SPPL2B STK36 UBE2R2 ZNF2 ZNF23
Column: 12864_2024_10508_MOESM4_ESM.xlsx-Sheet1-Unnamed_1168

Genes (20): BRSK1 CCNT1 CHAF1A CHTF18 GIMAP1 ING2 LTB PDE3A PHF24 RERGL RHOB RIPK4 SIK2 SIRT4 SOAT1 SPPL3 STK39 UCK1 ZNF202 ZNF232
Column: 12864_2024_10508_MOESM4_ESM.xlsx-Sheet1-Unnamed_1169

Genes (20): CAMK1 CCNT2 CIB2 CIITA GIMAP7 INO80 LTC4S PDE3B PHF6 REV3L RHOBTB1 RIT1 SIRT3 SIRT5 SOST SRC STK4 UCK2 ZNF217 ZNF239
Column: 12864_2024_10508_MOESM4_ESM.xlsx-Sheet1-Unnamed_1170

Genes (20): CARNS1 CD40 CIDEB CKMT1A GNAT2 INPP1 MADD PDE4B PHF8 RFC1 RHOBTB3 RND1 SIRT6 SIRT7 SPAST SRPK2 STK40 UGDH ZNF22 ZNF248
Column: 12864_2024_10508_MOESM4_ESM.xlsx-Sheet1-Unnamed_1171

Genes (20): AFG2A CCT3 CD70 CLDN11 CLK3 GNAZ INSM1 MAP2K1 PDE4D PHOSPHO1 RFC2 RHOD RND2 SKAP1 SMC4 SSH1 STKLD1 UHMK1 ZNF24 ZNF3
Column: 12864_2024_10508_MOESM4_ESM.xlsx-Sheet1-Unnamed_1172

Genes (20): AFG2B CCT4 CDC20 CLEC17A CLK4 GPN3 INSM2 MAP3K12 PDE5A PHYH RFC4 RHOG RND3 SKAP2 SOAT2 SSH3 STRADA ULK1 ZNF25 ZNF300
Column: 12864_2024_10508_MOESM4_ESM.xlsx-Sheet1-Unnamed_1173

Genes (20): CCT5 CDC25B CLK3 CLP1 GRK1 INSR METRNL PDE6A PIAS1 RFC5 RHOH RNLS SLK SPEG SRXN1 ST14 STRADB ULK2 ZNF260 ZNF319
Column: 12864_2024_10508_MOESM4_ESM.xlsx-Sheet1-Unnamed_1174

Genes (20): CCT7 CDC37 CNGA4 COMMD1 GSK3A INSRR MLN PDE6C PIAS2 RFK RHOJ ROCK1 SMARCE1 SPG7 STAMBP STK16 STYK1 ULK4 ZNF263 ZNF322
Column: 12864_2024_10508_MOESM4_ESM.xlsx-Sheet1-Unnamed_1175

Genes (20): CDC42SE2 CDK11B COQ9 DDX17 GTPBP2 IPPK MTCP1 PDE7A PIAS4 RHEB RHOQ ROCK2 SMG1 SPHK1 STAMBPL1 STK25 SUCLA2 UPF1 ZNF276 ZNF329
Column: 12864_2024_10508_MOESM4_ESM.xlsx-Sheet1-Unnamed_1176

Genes (20): CDK17 CDK5R1 CORO1B DDX23 DRC11 GTPBP3 NKX3-1 PDE7B PIF1 RHEBL1 RHOT1 ROR1 SMS SPO11 STK10 STK38 SUCLG1 UXS1 ZNF277 ZNF333
Column: 12864_2024_10508_MOESM4_ESM.xlsx-Sheet1-Unnamed_1177

Genes (20): CDK5R2 CHD4 CREB3 DDX27 DRC11L GUK1 NOXO1 PDE8A PIKFYVE RHOA RHOU ROR2 SMURF1 SPOCK2 STK11 STK38L SUCLG2 VCP ZNF280C ZNF34
Column: 12864_2024_10508_MOESM4_ESM.xlsx-Sheet1-Unnamed_1178

Genes (20): CDKN1A CHD8 CRYAA DDX28 HIPK4 IQGAP1 NRTN PDE8B PIR RHOB RHOV ROS1 SMYD1 SRC STK17A SULT2A1 SWAP70 VPS4B ZNF280D ZNF35
Column: 12864_2024_10508_MOESM4_ESM.xlsx-Sheet1-Unnamed_1179

Genes (20): CDKN1B CHTF18 CRYBA4 DDX39A HKDC1 IQGAP2 NTF4 PDE9A PITPNM1 RHOBTB1 RIOK1 RP2 SMYD2 SRCAP STK17B SUPV3L1 SYK VRK1 ZNF281 ZNF354A
Column: 12864_2024_10508_MOESM4_ESM.xlsx-Sheet1-Unnamed_1180

Genes (20): CDKN2D CIITA CRYM DDX4 HLTF IRAK2 OAZ3 PDLIM1 PITPNM2 RHOBTB3 RIT1 RPE65 SMYD3 SRL STK24 SYN1 TAOK2 VRK2 ZNF287 ZNF358
Column: 12864_2024_10508_MOESM4_ESM.xlsx-Sheet1-Unnamed_1181

Genes (20): CHD4 CKMT1A CST7 DDX46 HRAS IREB2 OSM PDLIM5 PITRM1 RHOD RNASEH1 RPS6KA1 SNRK SRP54 STK26 SYN2 TAP2 VRK3 ZNF292 ZNF362
Column: 12864_2024_10508_MOESM4_ESM.xlsx-Sheet1-Unnamed_1182

Genes (20): CHML CLK3 DACT3 DDX51 HSP90AB1 ISCA2 PCOLCE PDLIM7 PJA1 RHOG RNASET2 RPS6KA2 SOAT1 SRPK2 STK3 SYN3 TDRD12 VWA8 ZNF317 ZNF382
Column: 12864_2024_10508_MOESM4_ESM.xlsx-Sheet1-Unnamed_1183

Genes (20): CIB1 CLK4 DAO DGKQ HSP90B1 ISL1 PCP2 PDP1 PJA2 RHOH RND1 RPS6KA3 SPEG STAB2 STK31 TAOK1 TNK1 WARS2 ZNF335 ZNF384
Column: 12864_2024_10508_MOESM4_ESM.xlsx-Sheet1-Unnamed_1184

Genes (20): CIRSR CLP1 DDX39A DHX16 HSPA6 ISL2 PDXK PIK3R6 PKD2 RHOJ RND2 RPS6KA4 SPHK1 STK10 STK32A TAOK3 TOR1A WEE1 ZNF33B ZNF404
Column: 12864_2024_10508_MOESM4_ESM.xlsx-Sheet1-Unnamed_1185

Genes (20): CLPP CNGA4 DFFB DHX29 HSPD1 ITGA1 PDXP PKD2L1 PLEKHG2 RHOQ RND3 RPS6KA5 SPOUT1 STK11 STK32B TARS2 TOR3A WEE2 ZNF341 ZNF451
Column: 12864_2024_10508_MOESM4_ESM.xlsx-Sheet1-Unnamed_1186

Genes (20): CLU DDX17 DGAT1 DHX34 ILK ITGA11 PDZRN3 PKD2L2 PPP1R12C RHOT1 RNF139 RPS6KA6 SPTLC1 STK17A STK32C TBCK TP53I3 WNK2 ZNF366 ZNF526
Column: 12864_2024_10508_MOESM4_ESM.xlsx-Sheet1-Unnamed_1187

Genes (20): CNPPD1 DDX23 DGCR8 DHX38 IRAK1 ITGA2 PDZRN4 PLA2G12B PPP1R42 RHOU RPE65 RPS6KB1 SPTLC2 STK17B STK33 TCP1 TRPM4 WNK3 ZNF367 ZNF558
Column: 12864_2024_10508_MOESM4_ESM.xlsx-Sheet1-Unnamed_1188

Genes (20): COPS5 DDX27 DHPS DHX57 IRAK3 ITGAD PEF1 PLA2G2A PPP2R1A RHOV RPP25 RPS6KB2 SPTLC3 STK24 STK35 TDG TSSK1B WNK4 ZNF385D ZNF565
Column: 12864_2024_10508_MOESM4_ESM.xlsx-Sheet1-Unnamed_1189

Genes (20): CTR9 DDX28 DIRAS1 DNPH1 IRAK4 ITGAE PEG10 PLA2G2C PPP4R3B RIMKLA RPP30 RPS6KC1 SPTSSA STK26 STK36 TEC TSSK4 WRN ZNF408 ZNF575
Column: 12864_2024_10508_MOESM4_ESM.xlsx-Sheet1-Unnamed_1190

Genes (20): CUL4A DDX39A DMPK DPP9 IRGC ITGAL PEPD PLA2G2D PPP6R1 RIOK1 RPP38 RPS6KL1 SPTSSB STK3 STK39 TEK TSSK6 WRNIP1 ZNF41 ZNF576
Column: 12864_2024_10508_MOESM4_ESM.xlsx-Sheet1-Unnamed_1191

Genes (20): CUL7 DDX4 DNAH1 DRD4 IRGQ ITGAM PEX2 PLA2G4A PPY RIOK2 RPP40 RRAGA SRC STK31 STK4 TESK1 TUT1 XRCC2 ZNF410 ZNF579
Column: 12864_2024_10508_MOESM4_ESM.xlsx-Sheet1-Unnamed_1192

Genes (20): CUL9 DDX46 DNAJA4 DRG1 ITGB1BP2 KIF15 PFKL PLA2G4D PRDX5 RIOK3 RPS3 RRAGB SRM STK32A STK40 TESK2 TWNK XRCC6 ZNF423 ZNF599
Column: 12864_2024_10508_MOESM4_ESM.xlsx-Sheet1-Unnamed_1193

Genes (20): CYP1A2 DDX51 DNM2 E2F8 ITGB2 KIF1A PFKM PLA2G4E PRKRA RIPK1 RRAGA RRAGD SRPK2 STK32B STKLD1 TET1 UBA3 XYLB ZNF438 ZNF614
Column: 12864_2024_10508_MOESM4_ESM.xlsx-Sheet1-Unnamed_1194

Genes (20): CYP2E1 DGKQ DRG1 EFEMP2 ITK KIF22 PFKP PLA2G4F PSME4 RIPK2 RRAGB RRAS2 ST3GAL1 STK32C STRADA TET3 UBE2L3 YARS2 ZNF445 ZNF623
Column: 12864_2024_10508_MOESM4_ESM.xlsx-Sheet1-Unnamed_1195

Genes (20): DACT3 DHX16 EARS2 ELAVL1 ITM2B KIF23 PGLYRP2 PLA2G5 RAB3IP RIPK4 RRAGD RRM1 ST3GAL3 STK33 STRADB TEX14 UBE2T YES1 ZNF449 ZNF628
Column: 12864_2024_10508_MOESM4_ESM.xlsx-Sheet1-Unnamed_1196

Genes (20): DCUN1D2 DHX29 EEF1A1 EMG1 ITM2C KIF24 PGM2 PLAG1 RAB4B RIT1 RRAS2 RS1 ST3GAL4 STK35 STX16 TGFBR1 ULK3 YTHDC2 ZNF467 ZNF653
Column: 12864_2024_10508_MOESM4_ESM.xlsx-Sheet1-Unnamed_1197

Genes (20): DCUN1D3 DDI2 DHX34 EMILIN1 ENTPD4 ITPK1 KIF27 PGM2L1 PLCB1 RALGDS RLBP1 RTBDN ST3GAL5 STK36 STYK1 TGFBR2 VPS4A ZNF483 ZNF672 ZRANB3
Column: 12864_2024_10508_MOESM4_ESM.xlsx-Sheet1-Unnamed_1198

Genes (20): AARS2 DDRGK1 DHX38 ENDOG ENTPD5 ITPR1 KIFC2 PGM5 PLCB2 RANBP1 RMI1 RTCA RUVBL1 ST3GAL6 STK39 STYX TGM2 WNK1 ZNF484 ZNF691
Column: 12864_2024_10508_MOESM4_ESM.xlsx-Sheet1-Unnamed_1199

Genes (19): ABCB10 DFFB DHX57 EPHA8 ESYT1 ITPR2 KIFC3 PGR PLCB3 RANGRF RND1 RTCB SAMHD1 ST6GAL1 STK4 SUDS3 THG1L ZNF496 ZNF692
Column: 12864_2024_10508_MOESM4_ESM.xlsx-Sheet1-Unnamed_1200

Genes (19): ABCB6 DGKQ DIRAS1 ERCC2 ETHE1 ITSN1 LATS1 PHC2 PLCB4 RASA3 RND2 RTN4R SAR1A ST6GAL2 STK40 SUMO2 TIE1 ZNF510 ZNF7
Column: 12864_2024_10508_MOESM4_ESM.xlsx-Sheet1-Unnamed_1201

Genes (19): ABCB8 DMPK DNAJB1 ERN2 ITSN2 LCK PHC3 PLCD4 RASGRP4 RND3 RUNX1 SCPEP1 SIRAL1 ST6GALNAC1 STKLD1 SUV39H1 TK2 ZNF513 ZNF76
Column: 12864_2024_10508_MOESM4_ESM.xlsx-Sheet1-Unnamed_1202

Genes (19): ABCC10 DNAH1 DUOXA2 FAM161A FARSA IYD LIG4 PHEX PLCG1 RCC1 RNLS RUNX2 SCRN1 ST6GALNAC2 STRADA SUV39H2 TKFC ZNF516 ZNF768
Column: 12864_2024_10508_MOESM4_ESM.xlsx-Sheet1-Unnamed_1203

Genes (19): ABCC3 DNAJA4 ECD FBP2 FGR JADE2 LIMK1 PHF11 PLCH1 REM2 ROCK1 RUNX3 SEC11C ST6GALNAC3 STRADB SUZ12 TLK1 ZNF518A ZNF786
Column: 12864_2024_10508_MOESM4_ESM.xlsx-Sheet1-Unnamed_1204

Genes (18): ACADVL DNM2 EEF1A1 FCER1G GATC JADE3 PHF13 PLCH2 RGS11 ROCK2 RUVBL1 SEC23IP ST6GALNAC4 STYK1 SYK TLK2 ZNF518B ZNF821
Column: 12864_2024_10508_MOESM4_ESM.xlsx-Sheet1-Unnamed_1205

Genes (18): ACOT12 DRG1 EGR2 FKRP GCLC JAG1 PHF14 PLEKHF1 RGS14 ROR1 RXRA SENP1 ST6GALNAC5 SUCLA2 TAB1 TNIK ZNF521 ZNF853
Column: 12864_2024_10508_MOESM4_ESM.xlsx-Sheet1-Unnamed_1206

Genes (18): ACVR1B EARS2 EIF4ENIF1 FLNA GIMAP1 JAK1 PHF19 PLEKHF2 RGS16 ROR2 RYK SENP2 ST6GALNAC6 SUCLG2 TAF1 TNK2 ZNF536 ZNF891
Column: 12864_2024_10508_MOESM4_ESM.xlsx-Sheet1-Unnamed_1207

Genes (18): ADCY6 EEF1A1 ELAVL1 FLRT3 GIMAP7 JAK2 PHF2 PLOD1 RGS18 ROS1 RYR2 SENP5 ST8SIA2 SUSD5 TAF9 TOP2A ZNF554 ZSCAN10
Column: 12864_2024_10508_MOESM4_ESM.xlsx-Sheet1-Unnamed_1208

Genes (18): AGAP2 ELOB ENTPD4 FOXC2 GNAT2 JAK3 PHF20L1 PLOD2 RIPK3 RP2 SAMHD1 SENP6 ST8SIA3 SWAP70 TANK TOP2B ZNF566 ZSCAN25
Column: 12864_2024_10508_MOESM4_ESM.xlsx-Sheet1-Unnamed_1209

Genes (19): AKT2 ENTPD5 EVI5L FOXJ2 GNAZ JMJD6 LONP1 PHF21A PLS1 RNH1 RPS6KA1 SAR1A SENP7 ST8SIA4 SYK TAOK1 TOR2A ZNF567 ZSCAN30
Column: 12864_2024_10508_MOESM4_ESM.xlsx-Sheet1-Unnamed_1210

Genes (18): ARF1 EPHA8 EXOC8 FRS3 GPN3 KAT6B MAP2K1 PHF21B PLS3 RPL37 RPS6KA2 SARS2 SENP8 ST8SIA5 SYN1 TAOK3 TP53RK ZNF568
Column: 12864_2024_10508_MOESM4_ESM.xlsx-Sheet1-Unnamed_1211

Genes (17): ARF4 ERCC2 F2RL3 FZD9 GRK1 KATNA1 MAP3K12 PHF24 PML RPS6KA3 RPS7 SBK1 ST8SIA6 SYN2 TASP1 TPK1 ZNF572
Column: 12864_2024_10508_MOESM4_ESM.xlsx-Sheet1-Unnamed_1212

Genes (18): ARHGAP35 ERN2 FAF2 G6PD GSK3A KATNAL1 MAP3K5 PHF6 PMPCB RPS6KA4 RRAD SCYL2 SERHL2 STK10 SYN3 TBCK TRAP1 ZNF577
Column: 12864_2024_10508_MOESM4_ESM.xlsx-Sheet1-Unnamed_1213

Genes (18): ARL10 FARSA GAPDH GTPBP2 KATNAL2 MAP3K6 PHF8 PNLIP RPS6KA5 SACK1H SBF1 SCYL3 SFRP1 STK11 TAOK1 TEC TRIB1 ZNF583
Column: 12864_2024_10508_MOESM4_ESM.xlsx-Sheet1-Unnamed_1214

Genes (18): ATAD1 FANCD2 FGR GCA GTPBP3 KCMF1 MAP4K1 PHOSPHO1 PNLIPRP2 RPS6KA6 SCN1B SDCBP SGPP1 STK17A TAOK3 TEK TRIB2 ZNF629
Column: 12864_2024_10508_MOESM4_ESM.xlsx-Sheet1-Unnamed_1215

Genes (18): ATP13A2 FBL GATC GDF5 GUK1 KCNA4 MAPK12 PHYH PNLIPRP3 RPS6KB1 SCT SDCBP2 SGPP2 STK17B TARS2 TESK1 TRIM23 ZNF630
Column: 12864_2024_10508_MOESM4_ESM.xlsx-Sheet1-Unnamed_1216

Genes (18): ATP1A3 FBXO7 GCLC GIPC1 HIPK4 KCNAB1 MAPK14 PIAS1 POLB RPS6KB2 SDHA SEMA3F SHH STK24 TBCK TESK2 TRIO ZNF639
Column: 12864_2024_10508_MOESM4_ESM.xlsx-Sheet1-Unnamed_1217

Genes (18): ATP2A2 FGR GIMAP1 GIPC2 HKDC1 KCND2 MAPKAPK5 PIAS2 POLL RPS6KC1 SDS SERPINE1 SI STK26 TCP1 TEX14 TRIT1 ZNF641
Column: 12864_2024_10508_MOESM4_ESM.xlsx-Sheet1-Unnamed_1218

Genes (18): BAG1 FIZ1 GIMAP7 GMEB1 HLTF KCNIP1 MDN1 PIAS4 POLM RPS6KL1 SDSL SERPINF1 SIAE STK3 TDG TGFBR1 TRPM6 ZFP69B
Column: 12864_2024_10508_MOESM4_ESM.xlsx-Sheet1-Unnamed_1219

Genes (18): BCS1L FLNA GNAT2 GOPC HMGCR KCNIP3 MMAB PIF1 POLR1A RRAGA SELE SGSM3 SIRT1 STK31 TEC TGFBR2 TRPM7 ZNF644
Column: 12864_2024_10508_MOESM4_ESM.xlsx-Sheet1-Unnamed_1220

Genes (18): BMS1 FNTA GNAZ GP1BB HRAS KCNIP4 MOCS1 PIKFYVE POLR2B RRAGB SELP SH3BP5L SIRT2 STK32A TEK TGFBR3 TRPV1 ZNF648
Column: 12864_2024_10508_MOESM4_ESM.xlsx-Sheet1-Unnamed_1221

Genes (18): BRSK1 FRS2 GPN3 GRPEL2 HSP90AB1 KCNJ1 MSH4 PIR PON1 RRAGD SEPHS1 SIRT4 SLN STK32B TESK1 TGM1 TTBK1 ZNF652
Column: 12864_2024_10508_MOESM4_ESM.xlsx-Sheet1-Unnamed_1222

Genes (17): CAMK1 FRS3 GRK1 GTPBP2 HSP90B1 KCNJ2 MVK PITPNA PON2 RRAS2 SIRT5 SMCR8 STK32C TESK2 TGM2 TTBK2 ZNF655
Column: 12864_2024_10508_MOESM4_ESM.xlsx-Sheet1-Unnamed_1223

Genes (18): CARNS1 FZD5 GSK3A HAND1 HSPA6 KCNMB3 MYO1F PITPNB PON3 RRM1 SERPINA5 SIRT7 SOCS4 STK33 TEX14 TGM3 TTF2 ZNF662
Column: 12864_2024_10508_MOESM4_ESM.xlsx-Sheet1-Unnamed_1224

Genes (18): CCT3 GABARAP GTPBP2 HEXIM2 HSPD1 KCNQ1 NADK2 PITPNM1 POSTN RTCA SESTD1 SLC3A2 SPINK4 STK35 TGFBR1 TGM5 TTK ZNF664
Column: 12864_2024_10508_MOESM4_ESM.xlsx-Sheet1-Unnamed_1225

Genes (18): CCT4 GAS6 GTPBP3 HNF4A ILK KDM1A NAT10 PITPNM2 PPA1 RTCB SGK1 SMARCA2 STK36 STX1A TGFBR2 TGM6 TTLL9 ZNF667
Column: 12864_2024_10508_MOESM4_ESM.xlsx-Sheet1-Unnamed_1226

Genes (18): CCT5 GFRAL GUK1 HOOK2 IRAK1 KDM1B NEK4 PITRM1 PPA2 RUNX1 SGK2 SMARCA4 STK39 SYDE2 TGM2 TGM7 TUBA4A ZNF668
Column: 12864_2024_10508_MOESM4_ESM.xlsx-Sheet1-Unnamed_1227

Genes (17): CCT7 GGA2 HIPK4 HPGD IRAK3 KDM2A PJA1 PPARA RUNX2 SGPL1 SMARCA5 STK4 TBC1D10A THBS1 TIE1 TUBAL3 ZNF683
Column: 12864_2024_10508_MOESM4_ESM.xlsx-Sheet1-Unnamed_1228

Genes (18): CDK11B GGN HKDC1 HSF1 IRAK4 KDM3A NRBP1 PJA2 PPARD RUNX3 SH3PXD2A SMC1A STK40 TBC1D10B THBS2 TIMP2 TUBB1 ZNF704
Column: 12864_2024_10508_MOESM4_ESM.xlsx-Sheet1-Unnamed_1229

Genes (18): CDK17 GLMN HLTF HSP90AB1 IRGC KDM4B NTPCR PKD2 PPAT RUVBL1 SHMT1 SMC1B STKLD1 TBC1D21 THBS3 TINAG TWF1 ZNF711
Column: 12864_2024_10508_MOESM4_ESM.xlsx-Sheet1-Unnamed_1230

Genes (18): CHD4 GNB3 HMGCR IGFBP6 IRGQ KDM4C NUBP2 PKD2L1 PPEF1 RXRA SHPRH SMC2 STRADA TBCD THBS4 TINAGL1 TXK ZNF713
Column: 12864_2024_10508_MOESM4_ESM.xlsx-Sheet1-Unnamed_1231

Genes (18): CHD8 GSK3A HRAS IL17F KDM5A KIF15 OXSR1 PKD2L2 PPEF2 RYK SIK1 SMC3 STRADB TFPI2 THG1L TIPARP TXNRD1 ZNF75D
Column: 12864_2024_10508_MOESM4_ESM.xlsx-Sheet1-Unnamed_1232

Genes (18): CHTF18 GYS1 HSP90AB1 IL6ST KDM5B KIF1A P2RX2 PLA2G12B PPM1A RYR2 SIK3 SMC5 STRAP TGFB1 TIE1 TLK1 TXNRD3 ZNF764
Column: 12864_2024_10508_MOESM4_ESM.xlsx-Sheet1-Unnamed_1233

Genes (18): CIITA HACD4 HSP90B1 IRAK1 KDM5C KIF22 P2RY1 PLA2G2A PPM1B SAMHD1 SIRT1 SMCHD1 STYK1 TIMP3 TK2 TLK2 TYK2 ZNF770
Column: 12864_2024_10508_MOESM4_ESM.xlsx-Sheet1-Unnamed_1234

Genes (18): CKMT1A HAND1 HSPA6 IRAK3 KDM7A KIF23 PANK2 PLA2G2C PPM1L SAR1A SIRT2 SMG6 SUGCT TKFC TLL1 TPX2 TYRO3 ZNF771
Column: 12864_2024_10508_MOESM4_ESM.xlsx-Sheet1-Unnamed_1235

Genes (18): CLK3 HDAC10 HSPD1 ITPA KDR KIF24 PASK PLA2G2D PPP1CC SARS2 SIRT4 SMPD1 SULT1A3 TLK1 TLL2 TTR UBA1 ZNF777
Column: 12864_2024_10508_MOESM4_ESM.xlsx-Sheet1-Unnamed_1236

Genes (18): CLK4 HLTF ILK JCHAIN KEL KIF27 PDK1 PLA2G4A PPP2R3A SBK1 SIRT5 SMPD3 SULT1E1 TLK2 TMEM59 TXNIP UBA2 ZNF782
Column: 12864_2024_10508_MOESM4_ESM.xlsx-Sheet1-Unnamed_1237

Genes (18): CLP1 HNRNPUL1 IRAK1 KCTD12 KIAA0753 KIFC2 PEX1 PLA2G4D PPP3CB SCARB2 SIRT7 SMPDL3A SULT4A1 TLR2 TMPRSS13 UBA6 UCN2 ZNF79
Column: 12864_2024_10508_MOESM4_ESM.xlsx-Sheet1-Unnamed_1238

Genes (18): CNGA4 HSF1 IRAK3 KCTD6 KIF11 KIFC3 PEX6 PLA2G4E PPP3R1 SCYL2 SLC19A1 SMPDL3B SUMO2 TLR4 TMPRSS15 UBE2A VAMP8 ZNF792
Column: 12864_2024_10508_MOESM4_ESM.xlsx-Sheet1-Unnamed_1239

Genes (18): CRYM HSP90AB1 IRAK4 KCTD9 KIF12 LATS1 PHKG1 PLA2G4F PPTC7 SCYL3 SLC1A3 SMUG1 SUV39H1 TMPRSS2 TNC UBE2B VEGFB ZNF81
Column: 12864_2024_10508_MOESM4_ESM.xlsx-Sheet1-Unnamed_1240

Genes (18): DDX17 HSP90B1 IRGC KEAP1 KIF13A LCK PIM1 PLA2G5 PRDM1 SDHA SLC22A4 SNAP47 SUV39H2 TMPRSS3 TNFAIP6 UBE2C VGF ZNF84
Column: 12864_2024_10508_MOESM4_ESM.xlsx-Sheet1-Unnamed_1241

Genes (18): DDX23 HSPA1L IRGQ KHDRBS1 KIF13B LIG4 PKLR PLAG1 PRDM10 SDS SLC22A5 SND1 SUZ12 TMPRSS4 TNIK UBE2D2 WFIKKN1 ZRANB3
Column: 12864_2024_10508_MOESM4_ESM.xlsx-Sheet1-Unnamed_1242

Genes (18): DDX27 HSPA6 KIF14 KIF15 KIF1A LIMK1 PKN1 PLCB1 PRDM12 SDSL SLC34A2 SNRNP200 SYK TMPRSS5 TNK2 UBE2D4 WNK1 ZSCAN20
Column: 12864_2024_10508_MOESM4_ESM.xlsx-Sheet1-Unnamed_1243

Genes (17): DDX28 HSPBP1 KIF16B KIF1A KIF24 PLCB2 PLK1 PRDM5 SELP SLFN11 SPACA3 TAB1 TMPRSS6 TNXB UBE2E2 WNT10B ZSCAN29
Column: 12864_2024_10508_MOESM4_ESM.xlsx-Sheet1-Unnamed_1244

Genes (17): ACD DDX39A HSPD1 KIF18A KIF22 KIRREL2 PLCB3 PLXNA3 PRF1 SEPHS1 SLK SPACA5 TAB2 TMPRSS7 TOP2A UBE2E3 WNT3A
Column: 12864_2024_10508_MOESM4_ESM.xlsx-Sheet1-Unnamed_1245

Genes (16): ACTN4 DDX4 HYAL2 KIF18B KIF23 LCK PLCB4 PLXND1 PRICKLE1 SMAD4 SPAST TAB3 TMPRSS9 TOP2B UBE2F YWHAH
Column: 12864_2024_10508_MOESM4_ESM.xlsx-Sheet1-Unnamed_1246

Genes (16): ADNP2 AFG2A DDX46 ILK KIF19 KIF24 LCN2 PLCD4 PRICKLE2 PRKAA1 SERPINA5 SMARCA1 TAF1 TMTC2 TOR2A UBE2G2
Column: 12864_2024_10508_MOESM4_ESM.xlsx-Sheet1-Unnamed_1247

Genes (16): AFG2B AKAP8 DDX51 IPO7 KIF1B KIF27 LEPROTL1 PLCG1 PRICKLE3 PRKD2 SESN2 SMARCA4 TAF9 TMTC3 TP53RK UBE2H
Column: 12864_2024_10508_MOESM4_ESM.xlsx-Sheet1-Unnamed_1248

Genes (16): APEX1 DGKQ IRAK1 KIF1C KIFC2 LONP1 PLCH1 PRIM1 PRKD3 SESN3 SMARCA5 SPG7 TALDO1 TMTC4 TPK1 UBE2I
Column: 12864_2024_10508_MOESM4_ESM.xlsx-Sheet1-Unnamed_1249

Genes (16): ASCL4 DHFR IRAK3 KIF20A KIFC3 MAP2K1 PLCH2 PRIM2 PSMC4 SGK1 SMARCAD1 SPO11 TAMM41 TMX3 TRAP1 UBE2K
Column: 12864_2024_10508_MOESM4_ESM.xlsx-Sheet1-Unnamed_1250

Genes (16): ATF2 DHX16 IRAK4 KIF20B LATS1 MAP3K12 PLEKHF1 PRIMPOL PSMC5 SGK2 SMARCAL1 SPPL2A TAOK1 TNFAIP3 TREM2 UBE2R2
Column: 12864_2024_10508_MOESM4_ESM.xlsx-Sheet1-Unnamed_1251

Genes (16): ATMIN DHX29 ITGB1BP1 KIF21A LCK MAP3K5 PLEKHF2 PRKAA2 PSTPIP2 SGPL1 SMC1A SPPL2B TAOK3 TNIK TRIB1 UCK1
Column: 12864_2024_10508_MOESM4_ESM.xlsx-Sheet1-Unnamed_1252

Genes (17): ATOH7 DHX34 KDM4A KIF21B LIG4 LONP1 MAP3K6 PLOD1 PRKACA PTK2B SHMT1 SMC1B SPPL3 TARBP1 TNK2 TRIB2 UCK2
Column: 12864_2024_10508_MOESM4_ESM.xlsx-Sheet1-Unnamed_1253

Genes (17): ATXN1L DHX38 KHDRBS1 KIF2A LIMK1 LTC4S MAP4K1 PLOD2 PRKACB PXK SHPRH SMC2 SRCAP TAT TNKS TRIM23 UGDH
Column: 12864_2024_10508_MOESM4_ESM.xlsx-Sheet1-Unnamed_1254

Genes (16): BCL6B DHX57 KIF2B KPNA2 MAFG MAPK12 PLS1 PRKCA RAB11A SIDT1 SMC3 SRP54 TBCK TNKS2 TRIO UHMK1
Column: 12864_2024_10508_MOESM4_ESM.xlsx-Sheet1-Unnamed_1255

Genes (16): BNC1 DIRAS1 FASTKD4 KIF2C KRT79 MAP3K12 MAPK14 PLS3 PRKCB RAB11B SIK1 SMC5 SSH1 TNS2 TRIT1 ULK1
Column: 12864_2024_10508_MOESM4_ESM.xlsx-Sheet1-Unnamed_1256

Genes (16): BRF2 DMPK KIF3A LAMP1 MAP3K5 MAPKAPK5 PLTP PRKD1 RAB18 SIK3 SMCHD1 SSH3 TEC TOPORS TRPM2 ULK2
Column: 12864_2024_10508_MOESM4_ESM.xlsx-Sheet1-Unnamed_1257

Genes (16): CALCOCO1 DNAH1 KIF3B LAMTOR1 MAPRE3 MDN1 PML PRKN RAB25 SIL1 SMG1 ST14 TEK TP53RK TRPM6 ULK4
Column: 12864_2024_10508_MOESM4_ESM.xlsx-Sheet1-Unnamed_1258

Genes (16): CBX4 DNAJA4 KIF3C LATS1 MCIDAS MMAB PMPCB PRLR RAB2B SIRT1 SNAP91 STAMBP TEP1 TPGS1 TRPM7 UPF1
Column: 12864_2024_10508_MOESM4_ESM.xlsx-Sheet1-Unnamed_1259

Genes (17): CC2D1A DNM2 KIF4A LCK LONP1 MCOLN1 MOCS1 PNLIP PRND RAB33B SIRT2 SNCA STAMBPL1 TERF1 TPP2 TTBK1 UXS1
Column: 12864_2024_10508_MOESM4_ESM.xlsx-Sheet1-Unnamed_1260

Genes (17): CCDC25 DRG1 KIF5A LLGL1 MAP2K1 MID1IP1 MSH4 PNLIPRP2 PRNP RAB35 SIRT4 SNRK STS TERT TPST1 TTBK2 VCP
Column: 12864_2024_10508_MOESM4_ESM.xlsx-Sheet1-Unnamed_1261

Genes (17): CCNT1 EARS2 KIF5B LMNB1 MAP3K12 MIF4GD MVK PNLIPRP3 PROS1 RAB3A SIRT5 SNRNP200 STX16 TESK1 TRABD2B TTF2 VDAC3
Column: 12864_2024_10508_MOESM4_ESM.xlsx-Sheet1-Unnamed_1262

Genes (16): CDX2 EEF1A1 KIF5C MAP3K5 MLC1 MYO1F POLB PRPS1 RAB42 SIRT7 SNX14 STYX TESK2 TRAIP TTK VPS4B
Column: 12864_2024_10508_MOESM4_ESM.xlsx-Sheet1-Unnamed_1263

Genes (16): CEBPE ENTPD4 KIF6 MAP3K6 MS4A1 NADK2 POLL PRPSAP1 RAB44 SLC19A1 SNX18 SUDS3 TEX14 TRHDE TTLL9 VRK1
Column: 12864_2024_10508_MOESM4_ESM.xlsx-Sheet1-Unnamed_1264

Genes (16): CENPT ENTPD5 KIF7 MAP4K1 MVK NAT10 POLM PRRG1 RAB4A SLC1A3 SNX21 SULF1 TFB1M TRIB1 TUBA4A VRK2
Column: 12864_2024_10508_MOESM4_ESM.xlsx-Sheet1-Unnamed_1265

Genes (16): CERS2 EPHA8 KIFC1 MAPK12 MYBPC3 NEK4 POLR1A PRRG3 RAB4B SLC22A4 SPAST SULF2 TFB2M TRIB2 TUBAL3 VRK3
Column: 12864_2024_10508_MOESM4_ESM.xlsx-Sheet1-Unnamed_1266

Genes (16): AFG2A CHCHD2 ERCC2 KIT LONP1 MAPK14 MYD88 POLR2B PRRG4 RAD51C SLC22A5 SYNJ1 TGFBR1 TRIM11 TUBB1 VWA8
Column: 12864_2024_10508_MOESM4_ESM.xlsx-Sheet1-Unnamed_1267

Genes (17): AFG2B CHD4 ERN2 KMO LRRC14 MAPKAPK5 NAALADL1 NRBP1 PON1 PRTFDC1 RAD54L2 SLC2A8 SYNJ2 TGFBR2 TRIM13 TWF1 WARS2
Column: 12864_2024_10508_MOESM4_ESM.xlsx-Sheet1-Unnamed_1268

Genes (17): CHD8 FARSA KMT2A MAP1LC3A MDN1 NADK2 NTPCR PON2 PSPH RAF1 SLFN11 SPEG TAB1 TGFBR3 TRIM17 TWSG1 WDR77
Column: 12864_2024_10508_MOESM4_ESM.xlsx-Sheet1-Unnamed_1269

Genes (17): CHTF18 FGR KMT2B MAP3K12 MMAB NISCH NUBP2 PON3 PTER RECQL SLK SPG7 TANK TGM1 TRIM21 TXK WEE1
Column: 12864_2024_10508_MOESM4_ESM.xlsx-Sheet1-Unnamed_1270

Genes (17): CHTOP FMO1 KMT2C MAP3K5 MOCS1 NOP53 OXSR1 POSTN PTGIS REM2 SMARCA1 SPHK1 TARS2 TGM2 TRIM23 TYK2 WEE2
Column: 12864_2024_10508_MOESM4_ESM.xlsx-Sheet1-Unnamed_1271

Genes (17): CPSF4 FMO3 KMT2E MAPK14 MSH4 NQO1 P2RX2 PPA1 PTGS1 RET SMARCA4 SPO11 TASP1 TGM3 TRIM24 TYRO3 WNK2
Column: 12864_2024_10508_MOESM4_ESM.xlsx-Sheet1-Unnamed_1272

Genes (17): CREB3 G6PD KMT5B MAPK8IP2 MVK NRN1L P2RY1 PPA2 PTGS2 RHOC SMARCA5 SPTLC1 TATDN1 TGM5 TRIM25 UBA1 WNK3
Column: 12864_2024_10508_MOESM4_ESM.xlsx-Sheet1-Unnamed_1273

Genes (17): CREB3L4 GAPDH KRAS MAPKAPK5 MYO1F NUTF2 PANK2 PPARA PTPN1 RHOF SMARCAD1 SPTLC2 TATDN2 TGM6 TRIM33 UBA2 WNK4
Column: 12864_2024_10508_MOESM4_ESM.xlsx-Sheet1-Unnamed_1274

Genes (17): DEAF1 GAPDHS KSR1 MAPRE3 NADK2 OLR1 PASK PPARD PTS RIMKLB SMARCAL1 SPTLC3 TATDN3 TGM7 TRIM36 UBA6 WRN
Column: 12864_2024_10508_MOESM4_ESM.xlsx-Sheet1-Unnamed_1275

Genes (17): DEK GATC KSR2 MDM4 NAT10 OPLAH PDE4A PPAT PXN RIPK3 SMC1A SQLE TCP1 TGS1 TRIM37 UBE2A WRNIP1
Column: 12864_2024_10508_MOESM4_ESM.xlsx-Sheet1-Unnamed_1276

Genes (17): DFFB GCLC KTI12 MIER2 NDUFV1 ORAI1 PDE6G PPEF1 PYGO1 RNASEL SMC1B SQOR TDG THG1L TRIM4 UBE2B XDH
Column: 12864_2024_10508_MOESM4_ESM.xlsx-Sheet1-Unnamed_1277

Genes (17): DNASE1L1 GIMAP1 KYAT1 MTCP1 NEK4 P2RX2 PDK1 PPEF2 QPCT RNGTT SMC2 SRC TDP1 THUMPD2 TRIM41 UBE2C XRCC2
Column: 12864_2024_10508_MOESM4_ESM.xlsx-Sheet1-Unnamed_1278

Genes (16): DR1 GIMAP7 KYAT3 NABP2 PACSIN1 PEX1 PPM1A QTRT2 RRAD SMC3 SRCAP TEX30 TIE1 TRIM47 UBE2D2 XRCC6
Column: 12864_2024_10508_MOESM4_ESM.xlsx-Sheet1-Unnamed_1279

Genes (17): E2F1 GNA11 KYNU NAT10 NOS3 PDCD10 PEX6 PPM1B RAB11FIP3 RUVBL2 SMC5 SRL TGM2 TIPARP TRIM55 UBE2D4 XYLB
Column: 12864_2024_10508_MOESM4_ESM.xlsx-Sheet1-Unnamed_1280

Genes (17): E2F8 GNAT2 L3MBTL2 NDUFAF7 NRBP1 PDLIM4 PHKG1 PPM1L RAB11FIP4 SAR1B SMCHD1 SRP54 THEM5 TK2 TRIM56 UBE2E2 YARS2
Column: 12864_2024_10508_MOESM4_ESM.xlsx-Sheet1-Unnamed_1281

Genes (17): EGR2 GNAZ L3MBTL3 NDUFS2 NTPCR PEX11A PIM1 PPP1CC RABGEF1 SCYL1 SMG1 SRPK2 TIGAR TKFC TRIM58 UBE2E3 YES1
Column: 12864_2024_10508_MOESM4_ESM.xlsx-Sheet1-Unnamed_1282

Genes (17): EHMT2 GPN3 LACC1 NISCH NUBP2 PHB2 PKLR PPP2R3A RABGGTA SELENOO SNCA STARD5 TIMP2 TKT TRIM62 UBE2F YTHDC2
Column: 12864_2024_10508_MOESM4_ESM.xlsx-Sheet1-Unnamed_1283

Genes (17): ELK4 GRK1 LACTB2 NKX2-1 OXSR1 PHF1 PKN1 PPP3CB RAD18 SIK2 SNRK STEAP4 TINAG TKTL2 TRIM63 UBE2G2 ZBTB21
Column: 12864_2024_10508_MOESM4_ESM.xlsx-Sheet1-Unnamed_1284

Genes (17): ELL3 GRPEL2 LANCL1 NKX3-1 P2RX2 PLEKHA3 PLK1 PPP3R1 RAD50 SMC4 SNRNP200 STK10 TINAGL1 TLK1 TRIM68 UBE2H ZBTB33
Column: 12864_2024_10508_MOESM4_ESM.xlsx-Sheet1-Unnamed_1285

Genes (16): EME1 GSK3A LAP3 P2RY1 PLK1 PLXNA3 PPTC7 RAI1 SOAT1 SRPRA STK11 TLK2 TLL1 TRIM72 UBE2I ZBTB38
Column: 12864_2024_10508_MOESM4_ESM.xlsx-Sheet1-Unnamed_1286

Genes (17): EME2 GTPBP2 LARS2 NOP56 PANK2 PLXND1 PMEL PRDM1 RAN SORD SRPRB STK17A TLL2 TMEM68 TRIML1 UBE2K ZRANB3
Column: 12864_2024_10508_MOESM4_ESM.xlsx-Sheet1-Unnamed_1287

Genes (17): AARS2 ERCC1 GTPBP3 LASP1 NOXO1 PASK PNMA5 PRDM10 PRKAA1 RARA SPAST SRXN1 STK17B TMEM59 TMTC2 TRIML2 UBE2R2
Column: 12864_2024_10508_MOESM4_ESM.xlsx-Sheet1-Unnamed_1288

Genes (17): ABCB10 AFG2A ERCC2 GUK1 LATS2 NR2E1 PDE4A PNPO PRDM12 PRKD2 RASA2 STK16 STK24 TMEM62 TMTC3 TRIO UCK1
Column: 12864_2024_10508_MOESM4_ESM.xlsx-Sheet1-Unnamed_1289

Genes (17): ABCB6 AFG2B ESRRA HIPK4 LCP1 NRTN PDE6G PNPT1 PRDM5 PRKD3 RASA4B STK25 STK26 TMEM86A TMTC4 TRIP12 UCK2
Column: 12864_2024_10508_MOESM4_ESM.xlsx-Sheet1-Unnamed_1290

Genes (17): ABCB8 ETV7 HKDC1 LDLR NUTF2 PDK1 PPCS PRF1 PSMC4 RASAL1 SPEG STK3 STK38 TMPRSS13 TNFAIP3 TRMT112 UHMK1
Column: 12864_2024_10508_MOESM4_ESM.xlsx-Sheet1-Unnamed_1291

Genes (17): ABCC10 FEN1 HLTF LDLRAP1 OTUB1 PEX1 PPP1R13L PRICKLE1 PSMC5 RASEF SPG7 STK31 STK38L TMPRSS15 TNIK TRPM6 ULK1
Column: 12864_2024_10508_MOESM4_ESM.xlsx-Sheet1-Unnamed_1292

Genes (17): ABCC3 FEZF2 HMGCR LECT2 PAF1 PEX6 PRICKLE2 PRKRA PSTPIP2 RASGRP1 SPHK1 STK32A SUPV3L1 TMPRSS2 TNK2 TRPM7 ULK2
Column: 12864_2024_10508_MOESM4_ESM.xlsx-Sheet1-Unnamed_1293

Genes (17): ACAD11 FOXA1 HPGD LFNG PARD6A PHKG1 PRICKLE3 PSMA7 PTK2B RASGRP2 SPO11 STK32B TAOK2 TMPRSS3 TNKS TTBK1 ULK4
Column: 12864_2024_10508_MOESM4_ESM.xlsx-Sheet1-Unnamed_1294

Genes (17): ACADM FOXA3 HRAS LHX1 PATZ1 PIM1 PRIM1 PSMD4 PXK RASGRP3 SPTLC1 STK32C TAP2 TMPRSS4 TNKS2 TTBK2 UPF1
Column: 12864_2024_10508_MOESM4_ESM.xlsx-Sheet1-Unnamed_1295

Genes (17): ACADVL FOXC2 HSP90AB1 LHX2 PCBP2 PKLR PRIM2 QTRT1 RAB11A RBAK SPTLC2 STK33 TDRD12 TMPRSS5 TOPORS TTK VCAN
Column: 12864_2024_10508_MOESM4_ESM.xlsx-Sheet1-Unnamed_1296

Genes (17): ACOT12 FOXJ2 HSP90B1 LHX4 PDCD10 PKN1 PRIMPOL RAB11B RABAC1 RBKS SPTLC3 STK35 TMPRSS6 TNK1 TP53RK TTLL1 VCP
Column: 12864_2024_10508_MOESM4_ESM.xlsx-Sheet1-Unnamed_1297

Genes (17): ACVR1B FOXK2 HSPA6 LHX5 PDLIM2 PLK1 PRKAA2 RAB18 RAF1 RBM10 SQLE STK36 TMPRSS7 TOR1A TPK1 TTLL11 VEGFA
Column: 12864_2024_10508_MOESM4_ESM.xlsx-Sheet1-Unnamed_1298

Genes (17): ADCY6 FOXS1 HSPBP1 LHX6 PDLIM4 PLXNA3 PRKACA RAB25 RAG1 RBM22 SQOR STK39 TMPRSS9 TOR3A TPMT TTLL3 VIL1
Column: 12864_2024_10508_MOESM4_ESM.xlsx-Sheet1-Unnamed_1299

Genes (17): AGAP2 GATA1 HSPD1 LHX9 PHF1 PLXND1 PRKACB RAB2B RBCK1 RBM26 SRC STK4 TNFAIP3 TPST1 TRPM4 TTLL4 VIT
Column: 12864_2024_10508_MOESM4_ESM.xlsx-Sheet1-Unnamed_1300

Genes (17): AKT2 GATAD1 IDH3A LIAS PHLDB3 PNPO PRKAG2 RAB33B RBM4B RELB SRCAP STK40 TNFAIP6 TRAIP TSSK1B TTLL5 VPS4B
Column: 12864_2024_10508_MOESM4_ESM.xlsx-Sheet1-Unnamed_1301

Genes (17): ARF1 GFI1B ILK LIG1 PHYHIP PRKAA1 PRKAG3 RAB35 RBSN RGMB SRL STKLD1 TNS2 TRDMT1 TSSK4 TTLL6 VRK1
Column: 12864_2024_10508_MOESM4_ESM.xlsx-Sheet1-Unnamed_1302

Genes (17): ARF4 GMEB1 IRAK1 LIG3 PIAS3 PRKCA PRKD2 RAB3A RBX1 RIPK3 SRP54 STOML2 TNS3 TRIB1 TSSK6 TTLL7 VRK2
Column: 12864_2024_10508_MOESM4_ESM.xlsx-Sheet1-Unnamed_1303

Genes (17): ARHGAP35 GTF2A1 IRAK3 LIMCH1 PIK3IP1 PRKCB PRKD3 RAB42 RC3H1 RNF20 SRPK2 STRADA TOE1 TRIB2 TTLL8 TUBB4A VRK3
Column: 12864_2024_10508_MOESM4_ESM.xlsx-Sheet1-Unnamed_1304

Genes (17): ARL10 GTF3C6 IRAK4 LIMD1 PIN1 PRKD1 PSMC4 RAB44 RC3H2 RNF4 STARD3NL STRADB TOR1B TRIM11 TTLL9 TUBB6 VWA8
Column: 12864_2024_10508_MOESM4_ESM.xlsx-Sheet1-Unnamed_1305

Genes (17): ATAD1 HAND1 IRGC LIMS1 PKN1 PRKN PSMC5 RAB4A RCHY1 RNF40 STARD5 STXBP6 TOR2A TRIM13 TUBD1 TWF1 WARS2
Column: 12864_2024_10508_MOESM4_ESM.xlsx-Sheet1-Unnamed_1306

Genes (17): ATP13A2 HDGFL2 IRGQ LIMS2 PKP3 PRLR PSTPIP2 RAB4B RCN1 ROM1 STEAP4 STYK1 TPP2 TRIM17 TUBE1 TXK WEE1
Column: 12864_2024_10508_MOESM4_ESM.xlsx-Sheet1-Unnamed_1307

Genes (17): ATP1A3 HDGFL3 KIF15 LIN28A PLAUR PRMT8 PTK2B RAD51C RCN2 RUVBL2 STK10 SUCLA2 TPPP TRIM21 TUFM TXN WEE2
Column: 12864_2024_10508_MOESM4_ESM.xlsx-Sheet1-Unnamed_1308

Genes (17): ATP2A2 HEMK1 KIF1A LIN28B PLK1 PRND PXK RAD54L2 RELN S100A12 STK11 SUCLG2 TRABD2B TRIM23 TUT1 TXN2 WNK2
Column: 12864_2024_10508_MOESM4_ESM.xlsx-Sheet1-Unnamed_1309

Paper: PMC11167949 (part 21 of 24)
